Paper: PMC12869252 (part 1 of 12)
Gene lists read by software from the paper's tables and supplementary files (Rummagene). Names were converted to human gene symbols, whatever the organism studied; row order is not kept.

Column: mmc1.xlsx-ST8-Unnamed_8
Genes (10): HSD11B1 CKB IL17RB PON3 UMOD SHBG NPR1 CXCL12 COL4A1 CRISP3

Column: mmc1.xlsx-ST8-Unnamed_9
Genes (16): ARNT PAPPA NME1 CKB NCAM2 LPL IGFBP2 SMPDL3A ESM1 HSD11B1 GLI2 COL4A1 CRISP3 SHBG DSG2 TSPAN1

Column: mmc1.xlsx-ST8-Unnamed_10
Genes (18): CKB HSD11B1 NCAM2 COL4A1 BRD1 IL17RB VIPR1 APOF KIT NME1 PAPPA DSG2 TRAF3IP2 CACNA1H EPCAM IGFBP2 ESM1 NELL1

Column: mmc1.xlsx-ST8-Unnamed_11
Genes (18): NLGN2 NCAM2 CYB5A ESM1 DSG2 VIPR1 ADIPOQ NME1 CSNK2A1 TMPRSS5 CDH23 IL17RB HSD11B1 NUDT10 COL4A1 IGFBP2 ESR1 NELL1

Column: mmc1.xlsx-ST8-Unnamed_12
Genes (19): ADCYAP1R1 NME1 CDH23 HSD11B1 NCAM2 CREBZF VIPR1 DCC IL17RB LPL CA2 TERF1 PLA2G10 DSG2 NELL1 CSNK2A1 GLI2 SCGB3A1 SRC

Column: mmc1.xlsx-ST8-Unnamed_13
Genes (23): NCAM2 NUDT10 IL17RB LPL LXN CA7 ARMCX2 VIPR1 TERF1 CREBZF SLC4A1 RBPMS CDH23 BRD1 DSG2 NPR1 GBP2 NME1 ADIPOQ CKB PAPPA DCC CSNK2A1

Column: mmc1.xlsx-ST8-Unnamed_14
Genes (24): LPL NPR1 CLUL1 SCGB3A1 CXCL14 POSTN PRKD2 SCN2B BCAT2 ADIPOQ ARNT IL17RB SLC4A1 KIAA1549L PAPPA NME1 PBK PLA2G10 BRD1 DCC CDH23 VIPR1 CSNK2A1 CREBZF

Column: mmc1.xlsx-ST8-Unnamed_15
Genes (23): ESR1 CDH23 LPL CA7 MAP4K5 CLUL1 IL1RAP KIAA1549L CREBZF KRT8 DCC VIPR1 NUDT10 MTHFD2 CDAN1 IL17RB ADIPOQ TMPRSS5 NPR1 CSNK2A1 SCGB3A1 BRD1 APLP1

Column: mmc1.xlsx-ST8-Unnamed_16
Genes (28): CREBZF CDH23 ATP1B2 LPL MTHFD2 BRD1 PLA2G10 NPR1 CSNK2A1 NUDT10 PLA2G4A PBK RANBP2 CACNA1H SCGB3A1 ADIPOQ VAMP8 CA7 SCN2B CTSV CXCL12 CRISP2 SLC4A1 PGR IL1RAP DCC VIPR1 HBQ1

Column: mmc1.xlsx-ST8-Unnamed_17
Genes (28): GLP1R NRN1 SRPX VIPR1 CACNA1H SCN2B SCGB3A1 MTHFD2 PAPPA CTSH CA7 BRD1 NPR1 TRIM5 ATP1B2 NUDT10 NLGN2 GALNT5 LPL PBK CDH23 GLI2 IL1RAP KIT DDX25 CREBZF SCGB2A2 KIAA1549L

Column: mmc1.xlsx-ST8-Unnamed_18
Genes (30): KLB DDX25 PTX3 PLA2G10 KIT NRN1 CA7 MTHFD2 ITIH3 GLI2 NPR1 KIAA1549L IL1RAP RANBP2 BRD1 METAP1 LPL CDH23 ATP1B2 PRKAG3 CCDC50 NUDT10 ANXA4 NLGN2 FLT3 TMPRSS5 CREBZF AIF1L CLUL1 SCGB3A1

Column: mmc1.xlsx-ST8-Unnamed_19
Genes (30): MORC3 S100A3 DPEP1 BRD1 LPL CDH23 GLP1R PLTP DDX25 NPR1 IL1RAP GLI2 UHRF2 NRN1 NUDT10 SCGB2A2 MTHFD2 PTX3 SCN2B KRT19 KIT CLUL1 KIAA1549L CRISP2 GLT8D2 CA7 BHMT2 ITIH3 ATP1B2 TMPRSS5

Column: mmc1.xlsx-ST8-Unnamed_20
Genes (32): MTHFD2 LPL CHRM1 GLI2 GALNT5 NRN1 NUDT10 NMRK2 PTX3 DMP1 IL1RAP KIAA1549L DPEP1 IGFBP1 TMPRSS5 PRKAB1 ARG1 SMPDL3A ITIH3 SCGB3A1 RBP1 NPR1 CA7 DDX25 HEPACAM2 FXYD5 KLB RAB6B RANBP2 CTSV ATP1B2 KIT

Column: mmc1.xlsx-ST8-Unnamed_21
Genes (29): SCGB3A1 ADRA2A BRD1 RBPMS NRN1 NPR1 MAP1LC3A LXN TRAF3IP2 RGS10 MTHFD2 ARG1 SCGB3A2 RANBP2 APLP1 TMPRSS5 TERF1 KIT GLI2 SCN2B CHRM1 SERPINA1 IL1RAP DPEP1 KIAA1549L PTX3 ITIH3 ATP1B2 CLUL1

Column: mmc1.xlsx-ST8-Unnamed_22
Genes (31): DPEP1 CDAN1 TERF1 GALNT5 FUT1 ARMCX2 PTX3 NMRK2 MTHFD2 C7 SSH3 ATP1B2 CNTN5 HEPACAM2 SCGB3A1 ADRA2A ITIH3 KIT MAP1LC3A TMPRSS5 NRN1 GH1 NPR1 RLN1 IGFBP1 RANBP2 BRD1 LXN CXCL14 DDX25 HBQ1

Column: mmc1.xlsx-ST8-Unnamed_23
Genes (37): FUT1 DDX25 HEPACAM2 CLNS1A ARNT SCGB3A2 PAEP PTX3 SCN2B HBQ1 GLI2 TERF1 NRN1 NMRK2 MAP4K5 DPEP1 SYNGAP1 KIT GH1 PLTP PLCB1 TMPRSS5 BPIFB1 LXN ITIH3 ARG1 ATP1B2 CXCL12 SCGB2A2 BRD1 NUDT10 KRT18 SELL DDC IL1RAP CMIP CLUL1

Column: mmc1.xlsx-ST8-Unnamed_24
Genes (35): SCN2B GH1 APLP1 ADAMTSL5 PRAME CRISP2 CAPG PLTP NMRK2 NRN1 ARMCX2 HEPACAM2 ADAMTS13 LXN CLUL1 MYH7B BPIFB1 IGDCC4 TPSG1 ATP1B2 CDKL5 SELL AMBN GLI2 TMPRSS5 IL1RAP MAP1LC3A TERF1 GOPC KLB PTX3 FLT3 FUT1 MTHFD2 ARG1

Column: mmc1.xlsx-ST8-Unnamed_25
Genes (37): FLT3 ADAMTS13 SMAD3 APLP1 PPP1R12B TMPRSS5 ARNT MTHFD2 GH1 FGF7 APOA2 RANBP2 HBQ1 LXN HEPACAM2 GGA1 HMBS CXCL12 DDC TJP3 DPEP1 CDKL5 TACSTD2 NMRK2 SELL FUT1 CDAN1 IGDCC4 SCGB3A2 ID4 AMBN KIT GALNT5 NRN1 NPR1 TERF1 MAP1LC3A

Column: mmc1.xlsx-ST8-Unnamed_26
Genes (35): SMC3 APLP1 MORC3 METAP1 CLNS1A GH1 CACNA1H ACSL1 GAD1 MTHFD2 FXYD5 KIT PTX3 CD3D DPEP1 GPRC5C BCAT2 CTRL ATP1B2 BPIFB1 CPXM1 CXCL12 FUT1 MYH7B FLT3 TMPRSS5 LXN ITIH3 RANBP2 SELL PDE4D SCN2B NUDT10 IGFBP1 CLUL1

Column: mmc1.xlsx-ST8-Unnamed_27
Genes (35): UPK3A ATP1B2 DDC TERF1 MORC3 ADAMTS13 NRN1 LXN GH1 HMBS MYH7B OBP2B CRH PTX3 RANBP2 SPP1 CTSV RLN1 NMRK2 CD3D MAP1LC3A ARL13B RYR1 HTR1B CDKL5 APLP1 MYL6B FUT1 NUDT10 ARNT DYNLT3 ARG1 CNTF GALNT5 CACNA1H

Column: mmc1.xlsx-ST8-Unnamed_28
Genes (36): CACNA1H SELL CTSH FUT1 THSD1 ACSL1 CTRL CDAN1 GLI2 SDC1 DDC MORC3 LXN BCAT2 UGDH WASL DPEP1 APLP1 CD3D CSH1 HMBS CLNS1A PTX3 NUDT10 IGDCC4 ITIH3 GAL SCN2B PSMD5 GALNT5 CRH STXBP1 GH1 ATP1B2 NMRK2 ADCYAP1R1

Column: mmc1.xlsx-ST8-Unnamed_29
Genes (39): ARNT LXN TERF1 ACSL1 IGDCC4 ITPRIP CNTF CACNA1H HBQ1 NRN1 NMRK2 CLNS1A SELL CDKL5 MYH7B CA12 CTRL CXCL12 HTR1B ECSCR PRAME GAD1 CA11 CRH APLP1 FES ATP1B2 TJP3 FLT3 BGN PTX3 GH1 GAMT KRT19 GAL SCN2B ADAMTS13 FUT1 FGF7

Column: mmc1.xlsx-ST8-Unnamed_30
Genes (38): KLB CHRM1 ACSL1 KIT ITPRIP ARNT RYR1 NRN1 BCAT2 BPIFB1 SPINT2 CTRL NOTCH3 IGDCC4 MORC3 MYH7B CLNS1A CACNA1H ARMCX2 HMBS PHLDB2 GAMT OBP2B CNTF CRH ID4 REST CXCL12 DDC NMRK2 BGN SCN2B TERF1 BHMT2 LXN ESR1 PPP1R12A CDAN1

Column: mmc1.xlsx-ST8-Unnamed_31
Genes (37): CXCL12 PFDN4 TMPRSS5 HBQ1 FUT1 NLGN2 ADAMTS13 CNTF RAB6B ARNT ARG1 BPIFB1 APLP1 ACSL1 CDKL5 CD3D GALNT5 NRN1 CTRL IL13RA2 WASL SELL CACNA1H RYR1 TOP1MT BOC CDAN1 MORC3 CHRM1 PDGFA BCAT2 LEPR THSD1 NMRK2 PAFAH1B3 SPINT1 ADCYAP1R1

Column: mmc1.xlsx-ST8-Unnamed_32
Genes (35): GLI2 CDKL5 PTX3 LXN CNTF PTK7 APLP1 TJP3 DDAH1 CXCL12 ITPRIP HTR1B CACNA1H SOWAHA DDC CD3D POSTN CHRM1 ADCYAP1R1 SCN2B TMEM25 PDIA2 MORC3 ADAMTS13 CLNS1A TMPRSS5 THSD1 SELL GAL ARG1 SMPDL3A GAMT CPXM1 BHMT2 NMRK2

Column: mmc1.xlsx-ST8-Unnamed_33
Genes (34): IGDCC4 ESPL1 ARNT CTRL NLGN2 CDKL5 ID4 TERF1 CDAN1 ACSL1 APLP1 GAMT HDAC8 GAL SELL TRPV3 HEPACAM2 TMPRSS5 GH1 CACNA1H GAD1 KCNH2 REST CHRM1 DCBLD2 BHMT2 CNPY4 MYH7B NRN1 PODXL RAB6B CNTF APOA2 CAPG

Column: mmc1.xlsx-ST8-Unnamed_34
Genes (37): KIT ITPRIP MORC3 ACSL1 IL4R GH1 WASL AOC3 CA8 LAMA1 TJP3 OBP2B LXN GAL HTR1B DCLRE1C GLI2 RYR1 IL13RA2 GAD1 PTX3 CXCL12 GBP6 PGR ADAMTS13 CNTF CACNA1H REST TMPRSS5 HMBS BCAT2 MYH7B THSD1 APLP1 SMPDL3A CD3D SFRP1

Column: mmc1.xlsx-ST8-Unnamed_35
Genes (37): TSPAN7 TRAF3IP2 SCN3A APLP1 ACSL1 ARNT IGDCC4 CHRM1 ECSCR ADAMTS13 GAMT ADRA2A BCAT2 CTRL MDK NUP50 RAB6B ID4 SOWAHA ARID3A CD3D ITPRIP PFDN4 BGN LATS1 CACNA1H PSCA FUT1 WFDC2 RYR1 TP53INP1 NMRK2 THSD1 BHMT2 CXCL12 GH1 ITIH3

Column: mmc1.xlsx-ST8-Unnamed_36
Genes (40): ACSL1 THBS2 REST ADRA2A BHMT2 RBM19 SHH CDH22 CNTF FUT1 IL13RA2 MORC3 ITPRIP APLP1 CTSV ADAMTS13 GDF15 IGDCC4 SMPDL3A CNTN5 LXN GAMT CACNA1H KIT GAL TMPRSS5 SELL CTRL TJP3 NLGN2 CA11 ERCC1 MN1 DCBLD2 NOTCH3 ADCYAP1R1 CASQ2 CD3D CDAN1 TRAF3IP2

Column: mmc1.xlsx-ST8-Unnamed_37
Genes (41): CDAN1 AIDA NUMB PSMC3 UHRF2 CTRL MYH7B SELL RLN2 TNFSF10 REST GAL ID4 RNF31 AGER RAB6B LXN ISM2 CACNA1H CD82 ARMCX2 PTX3 TJP3 IGDCC4 TMPRSS5 BCAT2 CXCL12 BHMT2 TSPAN7 SRPX RLN1 CD248 ARNT THSD1 METAP1 GH1 NLGN2 ADRA2A RASGRF1 CA11 MORC3

Column: mmc1.xlsx-ST8-Unnamed_38
Genes (41): GUCY2C SFRP4 PTX3 ZNF830 EPN1 ARNT PRSS8 SRPX METAP1 TRAF3IP2 IL13RA2 PLCB1 RAB6B LEPR CTRL DCBLD2 IGDCC4 UHRF2 WASL GAD1 TERF1 CD82 CXCL12 CNTN5 SELL ACSL1 FGF7 CACNA1H SULT1A1 HMBS TSPAN15 DXO AGER ITPRIP CD3D ADAMTS13 CA11 MORC3 NUP50 THSD1 BCAT2

Column: mmc1.xlsx-ST8-Unnamed_39
Genes (41): GH1 BHMT2 LXN CDAN1 DPEP1 RANGAP1 RAB6B DCBLD2 ATP2B4 POSTN SFRP1 GAD1 APLP1 ADAMTS13 TPBGL PLCB1 PROCR SMPDL3A CNTN1 METAP1 CCND2 THSD1 LAMA1 CTRL HMGCS1 WASL RASA1 NUP50 MORC3 ACSL1 CDH22 IGDCC4 CNTN5 GAMT CDKL5 BCAT2 TRPV3 ADRA2A HIP1R ARMCX2 SELL

Column: mmc1.xlsx-ST8-Unnamed_40
Genes (43): BRD2 PFDN4 ESPL1 NAAA CNTF METAP1 NLGN2 MORC3 KLRC1 WASL RBM19 LXN TRPV3 ADCYAP1R1 TJP3 KCNC4 MYL6B CDAN1 ARNT HMBS ACSL1 BCAT2 NMRK2 ST8SIA1 ISM2 REST GAD1 EPHB6 GUCY2C SMPDL3A LYPD1 PRAME PAFAH1B3 CLEC11A FABP3 POSTN THSD1 GBP6 LEPR SELL DCBLD2 RASGRF1 CACNA1H

Column: mmc1.xlsx-ST8-Unnamed_41
Genes (45): ADAMTS13 TPSG1 SULT1A1 WASL UHRF2 REST DCBLD2 RAB37 ID4 ITPRIP LXN TP53BP1 MORC3 FGF7 GBP6 TRPV3 GPNMB PLA2G1B GAL GAD1 THSD1 PLCB1 BCAT2 XPNPEP2 MN1 BPIFB1 ZNF830 BOC BHMT2 POSTN CTRL SMPDL3A ARNT VASN SELL IGDCC4 HMBS LYPD1 KLRC1 CDKL5 APLP1 RYR1 GAMT ADRA2A METAP1

Column: mmc1.xlsx-ST8-Unnamed_42
Genes (47): COL4A4 SMPDL3A EFHD1 REST ARMCX2 NUP50 TRPV3 CNTN5 RYR1 SULT1A1 HMBS TPSG1 MYL6B KLRC1 GTF2IRD1 PFDN4 NAAA GFOD2 HDDC2 SOWAHA ADAMTS13 LXN CDKL5 RSPO1 SELL ID4 GAD1 AIDA ITPRIP RAB6B PLA2G1B DCUN1D1 CDAN1 CD82 ITIH5 GAMT BCAT2 ARNT PLB1 CACNA1H BHMT2 NLGN2 BGN FBLN2 AGER CTRL TSPAN7

Column: mmc1.xlsx-ST8-Unnamed_43
Genes (48): RANGAP1 CTRL VSTM2B HMGCS1 FGF7 SPRR1B TRAF3IP2 TPSG1 PAEP CDAN1 C7 CACNA1H ADCYAP1R1 RASGRF1 CXCL12 BHMT2 THSD1 MORC3 GNPDA1 BCAT2 GAD1 NUP50 TINAGL1 CDKL5 RBM19 ITPRIP SYNGAP1 SULT1A1 ATF2 SHH NLGN2 PLA2G1B LEPR CNTN5 INPP5J PLB1 IL13RA2 ARMCX2 SOWAHA POSTN APLP1 RAB6B HMBS ZNF830 UHRF2 CA8 IGLON5 VASN

Column: mmc1.xlsx-ST8-Unnamed_44
Genes (46): AGRN APLP1 SMPDL3A TMED1 REST ADRA2A RYR1 NMRK2 SELL CALY SESTD1 TJP3 ITPRIP MORC3 ROBO1 MFAP3 LBR ATP2B4 CACNA1H ZNF75D HMBS TRAF3IP2 BCAT2 HMGCS1 RANGAP1 RAB6B CXCL12 PFDN4 AIDA CD82 GAD1 RASGRF1 ZNF830 CD3D UGDH DCBLD2 WASL MYL6B SULT1A1 PLB1 MN1 DCUN1D1 ARID3A AGER UHRF2 CDAN1

Column: mmc1.xlsx-ST8-Unnamed_45
Genes (46): GABRA4 CD3D DBH PROCR ADAMTS13 NUP50 SERPINA11 IL12RB2 VSTM2B BCAT2 SRC IGDCC4 SHH ARID3A THSD1 IGLON5 ATP6V1D GFOD2 CTRL ADCYAP1R1 COL5A1 BSND MN1 AIDA RAB6B APLP1 SELL CDAN1 ZNF830 UHRF2 TPSG1 GNPDA1 GGA1 HMBS CDKL5 METAP1 RICTOR PLB1 ESR1 SMPDL3A BHMT2 EPHB4 AGER CXCL12 REST EPS8L2

Column: mmc1.xlsx-ST8-Unnamed_46
Genes (40): DCBLD2 TSLP RAB6B GUCY2C MED21 NLGN2 CTRL GAD1 THSD1 IGDCC4 REST NUP50 APLP1 CCDC50 HMBS PDE4D CDAN1 ZNF830 IGLON5 ARMCX2 GAL SULT1A1 LEPR PTK7 CA11 RICTOR MN1 SMPDL3A CDH22 MAG DBH MATN2 CD82 SOWAHA CXCL12 TP53INP1 TPSG1 METAP1 SPRR1B FGF7

Column: mmc1.xlsx-ST8-Unnamed_47
Genes (44): ADRA2A MN1 RIPK4 ADCYAP1R1 CACNB1 CTNNA1 METAP1 SYNGAP1 ATP2B4 EPS8L2 CDAN1 AIDA NLGN2 IGDCC3 TRAF3IP2 CA8 REST CD82 ARHGAP30 APLP1 RASGRF1 UHRF2 CTRL TPSG1 RYR1 RBM19 GLT8D2 PROCR PLA2G1B SHH VSTM2B CACNA1H CXCL12 ZNF830 NRP1 BCAT2 SMPDL3A NAAA ESPL1 THSD1 PKD2 MFAP3 CDH22 AFAP1

Column: mmc1.xlsx-ST8-Unnamed_48
Genes (41): ESPL1 ATP2B4 ARHGAP30 ADRA2A CHEK2 TRAF3IP2 ITPRIP CACNB1 CACNA1H PGR SOWAHA BGN DCUN1D1 SERPINA11 RAB6B RYR1 RANGAP1 AIDA PROCR MCEE LAMA1 CXCL12 DCBLD2 AGER LEPR UHRF2 COL6A3 UPK3A CDH22 HMBS SULT1A1 RBP1 APOL1 FGF21 REST THSD1 TP53INP1 FGF7 MN1 CTRL LRP2BP

Column: mmc1.xlsx-ST8-Unnamed_49
Genes (42): SPRR1B ARHGAP30 CDAN1 PFDN4 IGDCC4 MN1 GAMT ATP2B4 ERBB2 EPN1 CDH22 NUP50 IMPG1 PROCR MFAP3 REST CBX2 POSTN TP53INP1 SRC TRAF3IP2 CD200 NLGN2 NAAA MYH7B DCUN1D1 ARID3A METAP1 RAP1A CACNA1H COL4A4 PAFAH1B3 APLP1 CACNB1 CYB5A PLCB1 ESPL1 CA11 ADCYAP1R1 ARMCX2 ATP1B4 BHMT2

Column: mmc1.xlsx-ST8-Unnamed_50
Genes (41): CXCL12 CDC25A POSTN ARHGAP30 CTRL INPP5J LRP2BP PLA2G1B UHRF2 VSTM2B PROCR TXNL1 LAMA1 IGDCC3 OFD1 RAB37 NLGN2 THSD1 CD82 ADRA2A RBM19 ZNF174 NUP50 GAMT RIPK4 ACP1 PARD3 CDAN1 ITPRIP CACNA1H IGLON5 TXK TXNRD1 CALY RICTOR ADCYAP1R1 TMEM132A BHMT2 ADAMTS13 KDM3A CACNB1

Column: mmc1.xlsx-ST8-Unnamed_51
Genes (47): PPME1 DCUN1D1 HAGH RAB6B ECSCR CACNA1H CA2 CALY HTR1B PAFAH1B3 IGDCC3 TRAF3IP2 ADRA2A SPRR1B FGF7 CTRL DAND5 IL12RB2 GAL LEPR ADCYAP1R1 DCBLD2 MN1 SULT1A1 LRTM1 BHMT2 ADAMTS13 VWF CXCL12 ANKRD54 C9 KLK3 LYPD1 CD82 REST TRPV3 IMPG1 RIPK4 DDX1 CA11 NUP50 ESR1 ACP1 IL18RAP LRP2BP ISM2 HDDC2

Column: mmc1.xlsx-ST8-Unnamed_52
Genes (44): NLGN2 NAAA NUP50 COL4A4 ARID3A VSTM2B IL1R1 TMEM25 NRP1 ARMCX2 ATP2B4 DAND5 CTRL DDX1 IL12RB2 LRP2BP RAP1A DBH CDH22 OFD1 RICTOR THSD1 RASGRF1 RBPMS LEPR TJP3 PHLDB2 TXK IL18RAP METAP1 MFAP3 ADCYAP1R1 PLA2G1B RAB37 CDC25A PFDN4 ITPRIP REST CA11 PAFAH1B3 MYL6B POSTN RAB6B CACNB1

Column: mmc1.xlsx-ST8-Unnamed_53
Genes (40): REST ITPRIP RAB6B UHRF2 MED21 RIPK4 AGER MN1 ZNF830 SULT1A1 AIDA SMC3 RARRES1 LEPR SCN3A PDE4D KLK3 PGR VSTM2B ESR1 CLEC2L PLB1 NLGN2 TMED10 GBP2 SAT1 PROCR CACNA1H INPP5J TMEM132A ADRA2A BHMT2 RASGRF1 CA8 DCBLD2 ESPL1 CDC25A SOWAHA COL24A1 SNX18

Column: mmc1.xlsx-ST8-Unnamed_54
Genes (44): SPRR1B TG LAMA1 RAB37 CNTNAP4 IL13RA2 SMC3 ADCYAP1R1 HMGCS1 CNTF PSMD5 UGDH GBP6 AIDA LRP2BP SULT1A1 GBP2 PLA2G1B CD82 KIR3DL2 IL18RAP GAD2 IMPG1 PRKD2 MDK CYP24A1 ADRA2A SMPDL3A RLN2 REST PFDN4 RAB6B ZNF830 PGR TMEM132A NUP50 DCBLD2 GAMT METAP1 CA11 ARMCX2 TMEM25 RASGRF1 UHRF2

Column: mmc1.xlsx-ST8-Unnamed_55
Genes (41): PCDHB15 TPSG1 DLGAP5 KRT14 ECSCR BHMT2 RIPK4 LYPD1 CA11 RAP1A SOWAHA LEPR PLB1 VSTM2B TXK PROCR ATP2B4 COL4A4 METAP1 ENPP2 TRPV3 TP53INP1 UHRF2 SYNGAP1 PDE4D FGF7 NLGN2 HTR1A DCBLD2 TNPO1 RTKN2 TMEM25 TRAF3IP2 ZNF830 SULT1A1 CTRL DCUN1D1 IL18RAP DUOX2 PDIA2 IGLON5

Column: mmc1.xlsx-ST8-Unnamed_56
Genes (45): TMEM132A ITPRIP NRP1 FGF7 PLA2G4A RASGRF1 RAB37 RLN2 ZNF830 SLC44A4 UGDH METAP1 DNLZ HDAC9 TPBGL RBM19 SMPDL3A VSTM2B ERVV-1 SULT1A1 KLRC1 TGM2 CYP24A1 SOWAHA IL13RA2 SPRR1B COL4A4 ATP2B4 ENPP5 ZNF75D BSND DCBLD2 POSTN AHSP CBX2 GAD2 FGF2 MN1 CD82 IZUMO1 NUP50 PDGFRA REST LYPD1 GGA1

Column: mmc1.xlsx-ST8-Unnamed_57
Genes (48): UHRF2 ADCYAP1R1 TMEM25 SYNGAP1 PLA2G1B ARID3A IL18RAP MED21 DCBLD2 SMC3 SMPDL3A ARHGAP30 RPGR SOWAHA LEPR PHLDB2 CBX2 PGR UGDH SLC44A4 METAP1 TP53INP1 DOCK9 RASGRF1 ADRA2A LRP2BP TPBGL DUOX2 CLEC2L DLGAP5 RPE PROCR EPN1 PLB1 ADAMTSL4 SPRR1B NAAA OPHN1 PSMA1 NCAN TRAF3IP2 CD82 VSTM2B KCNH2 RYR1 TJP3 COL4A4 BHMT2

Column: mmc1.xlsx-ST8-Unnamed_58
Genes (44): DCBLD2 AIDA CACNB1 RAP1A TRPV3 METAP1 CA11 ACP1 TPMT CASP4 ECSCR IGLON5 GUK1 INPP5J PDE4D MAP4K5 KDM3A DTX2 LEPR TRAF3IP2 NUP50 ARHGAP30 IL33 DCUN1D1 TP53INP1 UHRF2 SULT1A1 IGDCC3 GID8 MYL6B CASQ2 RICTOR TG GAD2 CBLN1 SMC3 SEMA4C AGER TNPO1 SOWAHA SLC44A4 PGR MAG ITPRIP

Column: mmc1.xlsx-ST8-Unnamed_59
Genes (45): RAB37 ECSCR TBL1X TSPAN7 RAB6B TGFBR3 ARID3A TMEM132A HADH PFDN4 FZD10 PLCB1 TPMT CACNB1 KRT6C PNPT1 SRPX FGF7 TRPV3 ADCYAP1R1 TG MN1 NUP50 ADRA2A VSTM2B TPBGL HDAC9 BHMT2 PKLR AHSP SOWAHA SMPDL3A KLK3 RAP1A ZNF75D PLA2G4A PAFAH1B3 RBM19 PDE1C ITPRIP METAP1 RICTOR LRP2BP CDC25A ARMCX2

Column: mmc1.xlsx-ST8-Unnamed_60
Genes (45): RYR1 TOP1MT VSTM2B TMEM132A NAAA MYL6B PROCR AIDA RIPK4 PSMD5 TMED8 DCBLD2 TPBGL SOWAHA PDIA2 RAB6B RAB37 BLOC1S2 TRAF3IP2 BSND PDE1C BHMT2 KRT6C SCN3A NRP1 SMC3 IL18RAP C9orf40 ARMCX2 ARHGAP30 PDE4D UGDH PHLDB2 DUOX2 ADCYAP1R1 PTPRS ITPRIP RBM19 TP53INP1 RAC3 HDDC2 ZNF830 RGS8 CA11 MICALL2

Column: mmc1.xlsx-ST8-Unnamed_61
Genes (44): NRP1 TPMT ATP2B4 DCBLD2 CA11 FGF7 ESR1 RPGR SOWAHA CCL21 PDIA2 FRMD7 TRAF3IP2 TPBGL SPRR1B SYNGAP1 COL4A4 GOPC PNPT1 TMEM132A TGM2 HAGH HTR1A SULT1A1 RIPK4 PLB1 CA8 RAB37 PHLDB2 DOCK9 LYPD1 ENPP5 BHMT2 CD82 METAP1 ZNF830 DTX2 IL12RB2 TMEM25 HDDC2 SCN3B ADCYAP1R1 AIDA CTF1

Column: mmc1.xlsx-ST8-Unnamed_62
Genes (48): OBP2B GGA1 ADCYAP1R1 PDIA2 NRP1 MFAP3 CASP4 PGR RAB6B IGDCC3 KITLG ARID3A TFAP2A RICTOR UPK3A SLC12A2 ATP2B4 CREB3 SOWAHA SLC44A4 APPL2 METAP1 PDE1C IL21R RIPK4 CLEC2L TG EPN1 ATP6V1D RAB37 KLK1 NPHS1 DLGAP5 INPP5J FZD10 SFTPD ZNF830 HTR1A SHC1 CALY SNED1 COL4A4 SYNGAP1 POLR2A HDAC9 ITPRIP SULT1A1 AGER

Column: mmc1.xlsx-ST8-Unnamed_63
Genes (46): RUVBL1 SKAP2 INPP5J POSTN CD82 IL33 RAB6B CASP4 GAL PHLDB2 COL4A4 TPBGL CLEC2L SFTPD MAMDC2 ARHGAP30 ARID3A PDE1C LEPR MAG RNF168 KCNH2 ATP2B4 TGM2 SYNGAP1 RICTOR ADRA2A PNPT1 NCAN TG DCUN1D2 SOWAHA KDM3A HK2 CCNE1 AGER RAP1A MN1 ECSCR ZNF830 BLOC1S2 ARMCX2 RYR1 BHMT2 ITPRIP GAD2

Column: mmc1.xlsx-ST8-Unnamed_64
Genes (48): SOWAHA ATP2B4 IGDCC3 CD34 ENPP5 SLITRK6 CA8 LEPR HTR1A DUOX2 UGDH PSMD5 TFAP2A RPGR CLEC2L AGER PSMA1 PHLDB2 PDE4D ITPRIP BLOC1S2 RAB37 ADCYAP1R1 MAPRE3 HAGH INPP5J AIDA TPBGL PLCB1 PSCA SHH BHLHE40 RBM19 PTPN9 FGF7 TPMT PDIA2 TMEM25 GABARAPL1 CA11 HMGCS1 CNTN1 GAD2 GGA1 TMEM132A PFDN4 IKZF2 SFTPD

Column: mmc1.xlsx-ST8-Unnamed_65
Genes (47): TBL1X BSND COL4A4 ADCYAP1R1 POSTN TCP11 RUVBL1 KDM3A CYTH3 ECSCR IL18RAP IL36R SMPDL3A RAB6B YY1 MN1 FLT4 CLEC2L ANK2 BHMT2 NAAA FAM171A2 TP53INP1 TFAP2A GAD2 BMP4 CASP4 ITPRIP PLCB1 TRAF3IP2 DOCK9 RNF168 FGF7 CREB3 LEPR HMGCS1 HTR1A SNX18 RPGR MYL6B OFD1 BLOC1S2 SYNGAP1 HK2 MORF4L2 ZNF75D ARMCX2

Column: mmc1.xlsx-ST8-Unnamed_66
Genes (47): RPGR CD82 AIDA GABRA4 TRIM5 AGER IKZF2 TSPAN7 FGF5 KLK1 SULT1A1 KCNH2 MFAP3 CHEK2 PLCB1 CD248 SNX18 ENPP5 FGF9 NAAA GAD2 RAB6B PPP1R12B STEAP4 TP53INP1 TMEM132A CBLN1 PFDN4 TRPV3 TPBGL SYNGAP1 IGDCC3 GP2 NCLN YY1 SMPDL3A TG PKLR RBM25 IL21R POLR2A CACNB1 CRHR1 HK2 ITPRIP MED21 ZNF830

Column: mmc1.xlsx-ST8-Unnamed_67
Genes (47): ADCYAP1R1 PROCR TSPAN1 HADH TSPAN7 DNLZ BHMT2 PLB1 LYPD1 TG SCARF2 CYP24A1 INPP5J ZNF830 SCN3B MORN4 HAGH NRP1 PSMA1 ERVV-1 RICTOR DNAJA1 RAB6B GGA1 COL4A4 HDAC9 TPSG1 CRYBB2 ARMCX2 KCNH2 CLEC2L SLC44A4 PPME1 HK2 LPP SMC3 ATP6V1D POSTN DBH TXNL1 FZD10 TAGLN3 AGER DAND5 IKZF2 ITGA6 DOCK9

Column: mmc1.xlsx-ST8-Unnamed_68
Genes (47): AIDA GFOD2 PLB1 PGR PDE1C SMC3 SAXO6 TRPV3 GSTP1 KRT6C GAL TG EPN1 CD82 TPSD1 GGA1 HDAC8 IKZF2 IL18RAP TSPAN15 IGLON5 LEPR LYPD1 UGDH TFAP2A KCNH2 DUOX2 MED21 PSMD5 SCIN SCN3A SMPDL3A CACNA1C ARMCX2 LRP2BP NRP1 PLAT GAD2 CLEC2L SFTPD NCAN INPP5J TPMT PSCA CPE IGDCC3 SPRR1B

Column: mmc1.xlsx-ST8-Unnamed_69
Genes (43): PROCR NCLN MORN4 PDE5A GGA1 PSCA RAB6B ADRA2A NCAN TNFSF13 PGR TRPV3 SULT1A1 KDM3A GID8 ENPP5 CRHR1 GAD2 SHC1 AMPD3 ATP6V1D CCNE1 CASQ2 IL18RAP MYL6B DOCK9 NRP1 GFOD2 VWA5A RBM19 TP53INP1 EPGN KCNH2 PLCB1 TNPO1 RGS10 ITPRIP SMPDL3A RAB37 PDIA2 CPE CD82 PHLDB2

Column: mmc1.xlsx-ST8-Unnamed_70
Genes (41): FGF7 IKZF2 CACNB1 FAM171A2 DCUN1D2 SMPDL3A PLCB1 SFRP4 PLA2G1B CA8 POSTN PDE1C PSCA LYPD1 COL4A4 MMP15 TRAF3IP2 OFD1 PDIA2 PFDN4 SRPX KIR3DL2 PGR GSTT2B RPGR ZNF830 ECSCR GGA1 CASQ2 TPSG1 RTKN2 REXO2 ARID3A CA11 SERPINH1 KLK1 AKR1B10 HDAC9 TP53INP1 NRP1 RAP1A

Column: mmc1.xlsx-ST8-Unnamed_71
Genes (44): MFAP3 ST8SIA1 HMGCS1 SFTPD RUVBL1 POSTN IL36R IL18RAP PLB1 RICTOR GP2 CASQ2 LYPD1 PDIA2 SLC44A4 PGR FRMD7 MBL2 ITGB1BP1 CA11 INPP5J NCAN PODXL ARG2 KRT6C IGDCC3 PFKFB2 HK2 TFAP2A PNPT1 FGF7 CLEC2L TNPO1 CASP4 TET2 MYL6B FGFBP1 SMC3 IGLON5 TP53INP1 TMEM132A ZNF75D POLR2A SYNGAP1

Column: mmc1.xlsx-ST8-Unnamed_72
Genes (43): TMEM25 GTF2IRD1 SFTPD TPSG1 CA8 FXN MATN3 HDAC9 KDM3A ARHGAP30 LYPD1 TMEM132A LILRA4 CASP4 SFRP1 C9orf40 SCN3A SLC44A4 TMPRSS11B SMC3 NLGN1 FGFBP1 DDI2 POLR2A ANKMY2 PROCR GAD2 PSMD5 MN1 MFAP3 KLK1 CREB3 AGER TSPAN1 OMP PLA2G1B ECSCR NCAN IKZF2 IL12RB2 NRP1 RBM19 RICTOR

Column: mmc1.xlsx-ST8-Unnamed_73
Genes (42): NCAN PITHD1 HDAC9 AIDA TFAP2A RAC3 CTF1 TOP1MT GFOD2 LAT CA11 EPCAM ZNF830 SRPX RBM19 SLC44A4 MAPRE3 DTX2 RICTOR ANK2 TRAF3IP2 CYTL1 MORN4 SPRR1B PSMA1 PNPT1 DUOX2 XPNPEP2 VWA5A CACNB1 ENPP5 CYP24A1 ARID3A RAP1A SCN3A SMPDL3A ART5 PHLDB2 HBZ MYL6B CHEK2 GGA1

Column: mmc1.xlsx-ST8-Unnamed_74
Genes (46): NCLN ATP1B1 NUBP1 RBPMS2 PAFAH1B3 C9orf40 TMEM132A RBM19 PDE4D PSCA GID8 SNX18 FZD10 POLR2A PALM3 ADRA2A ATP6V1D COL4A4 RPGR ENPP5 DCLRE1C SUMF1 ARHGAP30 FOXO1 SYNGAP1 SCN3B CA11 MN1 NPHS1 TP53INP1 HMGCS1 KLK1 TNPO1 EPHB6 AGER LEPR DUOX2 TRAF3IP2 MFAP3 GP2 IZUMO1 ANK2 PSMD5 CLEC2L SMPDL3A IKZF2

Column: mmc1.xlsx-ST8-Unnamed_75
Genes (41): LYPD1 ARHGAP30 RICTOR RAB37 SFTPD PLA2G1B DCUN1D2 NAAA PROCR ACHE SMC3 GGA1 TXK PDE4D GIPR OFD1 HK2 SLC12A2 TG SRPX MITD1 CA11 AMIGO2 HDAC9 BATF DTX2 KDM3A PSCA TRAF3IP2 CALY SHC1 ATP1B1 ECSCR TP53INP1 IL2RB PHLDB2 AGER CASQ2 MATN3 CREB3 SMPDL3A

Column: mmc1.xlsx-ST8-Unnamed_76
Genes (44): KRT6C PLB1 TSPAN15 GPNMB SCN3B MAPRE3 TOP1MT BSND SYNGAP1 KIF20B DLG4 EPN1 ESR1 FGFBP1 ISM2 FGF7 SCN3A RBM25 TMEM25 RICTOR SH3GL3 FZD10 KLK1 RAC3 REXO2 RPGR PNPT1 TP53INP1 RAB37 CACNB1 PHLDB2 TG IL2RB SESTD1 DBH SULT1A1 LYPD1 MATN3 TET2 MYL6B KCNH2 AGER NEXN HAGH

Column: mmc1.xlsx-ST8-Unnamed_77
Genes (40): KLK1 HDAC8 RIPK4 TXNL1 RPGR TSPAN15 ARFIP1 IKZF2 RNF168 SFTPD CHEK2 CNTN1 SRPX SPRR1B GFOD2 LEPR ESPL1 CA11 AGER NCAN PFDN6 PDE1C TOP1MT ADRA2A PSMD5 CD82 STX1B SCN3A MORN4 KRT17 ATP6V1G2 LRP2BP SLC12A2 DDI2 SLC44A4 TNFSF10 IGLON5 RAC3 ZNF75D NCLN

Column: mmc1.xlsx-ST8-Unnamed_78
Genes (44): RNF4 CA11 RUVBL1 IL21R PROCR SCIN DOCK9 SLC12A2 SLC44A4 PDIA2 TSPAN15 OGN ADRA2A JMJD1C SMAD3 ARHGAP30 RBM19 GGA1 LAMA1 MAG FGFBP1 COL4A4 SMC3 AIDA LTA TPMT PRR5 MN1 ARMCX2 C9orf40 ENPP5 GSTM4 CCDC50 TFAP2A PHLDB2 AGER HNF1A ANK2 PLCB1 SHC1 PSMD5 SLC1A4 CACNB1 DAB2

Column: mmc1.xlsx-ST8-Unnamed_79
Genes (44): PDIA2 SULT1A1 ESR1 KRT8 UGDH SHC1 ATP6V1D AGER TRAF3IP2 SYNGAP1 EIF2AK2 CA11 RPGR DCDC2C MORN4 SLC1A4 KCNIP4 SPRR1B DOCK9 ARMCX2 GLT8D2 AMIGO1 INPP5J FAM171A2 BLOC1S2 CD82 TGM2 SMC3 GSTT2B OFD1 TG ATP1B1 CCDC28A LEPR KLK1 PAFAH1B3 AHSP CALY TSPAN15 CTSO ARG2 PGM2 CNTN1 TSPAN7

Column: mmc1.xlsx-ST8-Unnamed_80
Genes (45): PLCB1 PAIP2B PPME1 PDE1C SCN3B TSPAN1 CCNE1 SLC44A4 TMEM25 IKZF2 DTX2 DOCK9 POLR2A ENPP5 AMIGO1 FAM171A2 CA8 SLC1A4 HNF1A EPN1 MAG SCIN SYNGAP1 KCNIP4 DNLZ ST8SIA1 GGA1 FXYD5 RAC3 DCUN1D2 DDI2 ARID3A CD82 RICTOR PPP1R12A SFTPD TFAP2A RAB37 KDM3A VWA1 LRP2BP CINP AGER PRKCQ ARHGAP30

Column: mmc1.xlsx-ST8-Unnamed_81
Genes (45): SLC34A3 PDIA2 RICTOR RIPK4 SMPDL3B HAGH AGER SLC12A2 NCAN ST8SIA1 SMC3 PPM1F FZD10 SCN3A PKD1 FGF7 ARID4B GFOD2 TFAP2A IGLON5 MYL6B PDE4D MAG CD82 HK2 TSPAN1 CHEK2 RNF4 IL2RB CACNB1 SNX18 ITGAX IFIT1 CNTN1 GRIN2B LEPR XPNPEP2 TMPRSS11B SRPX LSM1 HMGCS1 GGA1 PKLR FAM171A2 CCNE1

Column: mmc1.xlsx-ST8-Unnamed_82
Genes (49): SOX2 JMJD1C CD82 NRXN3 EPCAM NAAA PLCB1 IKZF2 RNF168 VWA5A IGFL4 CA11 TMEM25 MYL6B CIT SCN3A PAFAH1B3 GGA1 PLB1 IL24 GFOD2 OMG TPMT SFTPD MN1 LMOD1 ADRA2A PDE1C LACRT STEAP4 TCL1B NRP1 CNTN1 CHIT1 PROCR NPPB GRIN2B TRAF3IP2 RGS8 CSPG5 ITIH5 POSTN LEPR PPME1 ITGA11 IL21R SHC1 KCNH2 TSPAN15

Column: mmc1.xlsx-ST8-Unnamed_83
Genes (46): MAPRE3 TMEM132A KLK1 CEACAM18 AFAP1 PLCB1 PDE4D ADRA2A AGER PNPT1 MUC16 CYTH3 PPP1R14A KIAA1549 UGDH YY1 SULT1A1 COL4A4 SFTPD RUVBL1 ENPP5 RGS10 LEPR CBX2 IKZF2 PITHD1 KCNH2 KCNC4 ITGAX REXO2 MORN4 PM20D1 TSPAN1 CA11 MYL6B NCLN C9orf40 GP2 CNTN1 LMOD2 SMC3 NAAA RBM25 LAMA4 CACNA1C ISM2

Column: mmc1.xlsx-ST8-Unnamed_84
Genes (48): TXNL1 FAM171A2 RASA1 TPSAB1 PSCA KIF20B GP2 VASN MORN4 PSMD5 TP73 PTTG1 RBM25 LEPR CA11 ARHGAP30 PLB1 NUBP1 NCLN WASF3 DNLZ IGLON5 ENPP5 PGR NRXN3 USP47 TNPO1 TSPAN15 INPP5J PLCB1 RNF31 HADH RAB37 IL36R METAP1D ROBO4 CPOX DOCK9 JMJD1C OMG CASP4 SYNGAP1 GRIN2B SMC3 TMEM25 CHEK2 GGA1 CDC25A

Column: mmc1.xlsx-ST8-Unnamed_85
Genes (44): CACNB1 GRIN2B STEAP4 IL24 PADI2 TPRKB RIPK4 AMIGO1 SLC1A4 CACNA1C PLCB1 KDR DTX2 BMAL1 IL2RB IL18RAP ZP3 MYL6B SMC3 CHEK2 SCIN PSMD5 EPCAM SSH3 IL10RA SCARB1 HDAC9 AGER SHC1 OMP KLK12 LEPR OFD1 TXNL1 RAP1A NLGN1 ANKRA2 KLK1 AIDA COL4A4 HBZ BATF ZNF75D MN1

Column: mmc1.xlsx-ST8-Unnamed_86
Genes (48): ATP6V1D TMEM25 MANEAL MMP10 SMC3 AMPD3 INPP5J SHC1 FGF9 AMDHD2 CYP24A1 CCNE1 VWA5A MED21 CALY AIDA CRYBB2 CA8 ITGAX SLC1A4 GFOD2 CYTH3 EFHD1 MORN4 PNPT1 DCUN1D2 MYL6B TET2 CD82 PFDN6 CACNA1C SNX18 ART5 NCLN KRT17 IL9 GGA1 SULT1A1 ARHGAP30 ATP1B1 TFAP2A CCDC28A KIF20B EPCAM GOLGA3 SLMAP RAC3 RLN2

Column: mmc1.xlsx-ST8-Unnamed_87
Genes (45): CPE OFD1 CCDC28A CDH4 MFAP3 PSCA GRIN2B HADH PSMD5 JMJD1C PALM3 HS1BP3 TMEM132A RNF4 CACNB1 IKZF2 NEK7 CASQ2 PLB1 SCARB1 ROBO4 EPHB4 PTEN VWA5A SMPDL3B C9orf40 RNF168 BCL7A NCLN CNTN1 MMP15 KDM3A HMGCS1 LEPR CA8 TET2 SCN3B FRMD7 FGFBP1 ARID3A GFOD2 LRP2BP CHEK2 MYL4 ARMCX2

Column: mmc1.xlsx-ST8-Unnamed_88
Genes (47): TCL1B FES SRPX DCUN1D2 GID8 NXPE4 CD82 DAND5 SPINT3 KRT17 KLK1 STEAP4 CASQ2 JMJD1C CASP4 SMOC2 ST3GAL1 MN1 MAG EPGN IL36R UGDH DOCK9 SH3GL3 GRIN2B AMPD3 BATF FASLG CACNA1C NUBP1 PRR5 SERPINA11 PLCB1 COL4A4 HMGCS1 PLB1 SMC3 PROCR SLIT2 CPE HAGH PSMD5 TSPAN1 MYL6B DNAJA4 SLC12A2 IGLON5

Column: mmc1.xlsx-ST8-Unnamed_89
Genes (48): RPGR SHC1 INPP5J ARG2 NAAA RNF4 SMC3 TET2 PLB1 ENPEP TFAP2A MN1 KLK1 DDI2 FGF7 LRP2BP GP2 CNGB3 PSMD5 ANK2 GIPR OMG HAGH CA8 ERCC1 BMAL1 CINP FAM171A2 BCL7A KRT17 MYL6B REXO2 LILRA4 SH3GL3 CSPG5 DCUN1D2 HDAC8 CACNA1C TCTN3 TSPAN15 SULT1A1 TSPAN1 RBM25 VSTM2L RAB2B AMPD3 PAFAH1B3 PRR5

Column: mmc1.xlsx-ST8-Unnamed_90
Genes (47): FGF7 RAC3 UGDH VWA5A GFOD2 RBM25 HAGH GTF2IRD1 HDAC8 KRT17 RPGR PRR5 DLGAP5 MAPRE3 PDZD2 NCLN TNPO1 SLC44A4 IGFL4 IL18RAP C1RL TJAP1 GRIN2B CACNB1 GSAP IVD WASF3 PAFAH1B3 SRPX IL24 BCL7A SCARB1 PSMD5 PRKCQ MATN3 HK2 ART5 TXNL1 CNTN1 ARID3A SHC1 CACNA1C MAP3K5 PDE4D BLOC1S2 HMGCS1 NAAA

Column: mmc1.xlsx-ST8-Unnamed_91
Genes (47): IKZF2 CBLN1 SNX18 PRR5 SLC12A2 RAP1A AIDA MYL6B NAAA KRT17 NPPB BTN2A1 MED21 GGA1 AMPD3 PGM2 SLC44A4 ZNF75D PLA2G1B EPCAM NRP1 PPM1B ARG2 IL36R RAC3 PRKCQ UGDH FOLH1 KIF20B TAP1 HIP1 CASQ2 MORN4 MFAP3 ARID3A RBM25 GFOD2 XPNPEP2 PROCR CALY ENPP5 FKBP7 TOR1AIP1 SHC1 RAB37 HNF1A PLB1

Column: mmc1.xlsx-ST8-Unnamed_92
Genes (50): ZP3 OMG AOC3 TPMT RBM25 PSMD5 ITIH5 LRP2BP ARHGAP30 NCLN RGS8 SCN3B DCLRE1C MFAP3 CCNE1 PLA2G1B PITHD1 RIPK4 TG SPRR1B F10 ISM2 NRP1 ATP6V1G2 HAGH MMP15 ANK2 ITGB1BP2 XPNPEP2 DRG2 SCARB1 IGLON5 DCUN1D2 RAB3GAP1 TXNL1 TMEM132A HADH AIDA ATP6V1D DDI2 SLC1A4 CDH4 PRKCQ SRPX KCNH2 ITGAX RAC3 ARID3A KRT17 SH3BGRL2

Column: mmc1.xlsx-ST8-Unnamed_93
Genes (47): IL18RAP XPNPEP2 COL6A3 AIDA AMPD3 PITHD1 PALM3 PROCR CYTH3 MN1 PRR5 KRT19 CACNA1C RELB MORN4 ENOPH1 MAG CHIT1 MCEE SLC12A2 EPGN LEPR HMGCS1 ARG2 FGFBP1 SHC1 PGR ZNF75D CACNB1 EVI2B DCUN1D2 TMEM25 TSC1 TGM2 GFOD2 CA2 NRP1 ITIH5 TET2 TMEM106A CPE CASP4 PLB1 C9orf40 PLA2G1B DOCK9 CNTN1

Column: mmc1.xlsx-ST8-Unnamed_94
Genes (47): ARG2 DPT LHB CASQ2 TMEM25 DOCK9 PSMD5 NRP1 PAFAH1B3 ARHGAP30 PSCA TSPAN15 REXO2 GSTM4 TAP1 ARID3A DNAJA4 DCUN1D2 PTPN6 B3GAT3 PRKCQ CCND2 ATP6V1D SPTBN2 MATN3 NAAA MORN4 NXPE4 SERPINB5 BCL7A PRTFDC1 SKIC2 CNTNAP4 POSTN GID8 IL2RB GFOD2 CALY IGLON5 CNTN1 TMEM132A ADAMTSL5 GPR101 FGF5 SCARB1 PROCR ROBO4

Column: mmc1.xlsx-ST8-Unnamed_95
Genes (45): GFOD2 SLC16A1 SH3BGRL2 ADAMTS8 TNPO1 NLGN1 CHEK2 MUC16 SPTBN2 CASP4 GSTT2B SMC3 MFAP3 SMAD3 CPE RTKN2 PDE4D LILRA4 CCNE1 MN1 INPP5J RAC3 KIR3DL2 USP47 SHC1 DTX3 DUOX2 ANK2 PRR5 AMPD3 CRHR1 EVI2B TP73 STEAP4 RBM25 MAG ITPR1 HK2 OMG CCDC50 SPINT3 DTX2 IGLON5 KLK1 CACNB1

Column: mmc1.xlsx-ST8-Unnamed_96
Genes (47): GID8 LRP2BP GPR101 MFAP3 CNTNAP4 TSPAN1 BCL7A TET2 ARID3A PALM MYL4 SRC NAAA RAC3 IFIT1 ZNF75D AMDHD2 RPGR PDE4D MTR KRT17 AIDA RAB37 DCUN1D2 ARTN COL4A4 SHD ARHGAP30 CIMIP4 ECSCR OMG ARG2 MN1 GP2 ERCC1 IL36R GIPR PTPN6 CASP4 PMS1 KHDC3L ZCCHC8 MMP10 ITIH5 CD276 PROCR SCN3B

Column: mmc1.xlsx-ST8-Unnamed_97
Genes (45): CACNB1 CYP24A1 REXO2 XPNPEP2 RELB SLC44A4 MMP15 CDH4 PKLR MATN3 NAAA SLC1A4 IGLON5 RNASE4 GTF2IRD1 VWA5A CYTH3 PITHD1 SLK MFAP3 RGS8 PAIP2B TSLP IL24 SCARB1 PAFAH1B3 TG SPTBN2 FOLH1 PCDH17 TSPAN15 GSTM4 MAPT INPP5J ENOPH1 PPP1R12A FGF9 BOC GH2 RBM25 ARHGAP30 TRPV3 GID8 SCN3B CLASP1

Column: mmc1.xlsx-ST8-Unnamed_98
Genes (46): ZCCHC8 TSPAN15 UGDH SESTD1 RUVBL1 SPTBN2 MTR BCL7A CCNE1 MN1 KCNH2 PROCR LILRA4 AIDA ROBO4 ITIH5 SNX18 PHLDB2 SLC1A4 TNPO1 PDLIM5 KDM3A PITHD1 HSD17B14 LRP2BP ATP1B1 MYL4 PAIP2B TTN DDI2 DUOX2 PDE4D RBM25 GHRL HSPG2 RNF168 NCAM1 PRKCQ CYTH3 PRR5 C9orf40 CACNB1 AHSP PGM2 SAG MUC2

Column: mmc1.xlsx-ST8-Unnamed_99
Genes (46): MFAP4 KRT17 CCDC50 NPPB C7 MTR SH3BGRL2 GID8 AMIGO1 IGHMBP2 DOCK9 RNF31 TGM2 OFD1 TNPO1 CPXM1 SCN3B SRPX AIDA PAFAH1B3 CBLN1 RBPMS SMPDL3B DCUN1D2 CHEK2 FGFBP1 TG ATP6V1D IL36A KCNIP4 FOLH1 SFTPD PVALB SCGB1A1 BPIFA2 NAAA CNTN1 ZNF75D REXO2 RPGR AMY2B PROCR PCDH17 DAND5 CFI RUVBL1

Column: mmc1.xlsx-ST8-Unnamed_100
Genes (43): PTPN6 GTF2IRD1 TOP1MT XPNPEP2 CCNE1 TMEM25 PFDN6 GRAP2 PRUNE2 TAP1 GLT8D2 AKT3 TNPO1 GIPR DCLRE1C PRR5 HADH REXO2 RUVBL1 RELB COL4A4 SLC44A4 KRT6C ANK2 MMP15 SAG ZNF75D SLC12A2 SPRR1B RBM25 SOX2 TSPAN1 PPIE NXPE4 LRP2BP PSMG4 IL2RB MFAP3 RNF168 CA8 ARHGAP30 PHLDB2 GPR101

Column: mmc1.xlsx-ST8-Unnamed_101
Genes (45): TPMT SH3BGRL2 CACNB1 AFAP1 ANK2 RASA1 ZNF75D TSLP ARG2 PPP1R14A GPA33 GART ITIH5 MCEE AMY2B TGM2 INPP5J SRPX PPME1 MFAP3 CNTN1 JMJD1C TSPAN15 PAFAH1B3 NPPB AIDA UPK3A KDM3A PROCR TOP1MT TNPO1 PHLDB2 MYL6B PNMA2 SNX18 SPTBN2 DNMBP GSAP MYOM2 ARHGAP30 LTA BLOC1S2 WASF3 HAGH SESTD1
